Paper: PMC9756634
Gene lists read by software from the paper's tables and supplementary files (Rummagene). Names were converted to human gene symbols, whatever the organism studied; row order is not kept.

Column: 12967_2022_3826_MOESM5_ESM.xlsx-Table_S1-Unnamed_1
Caption: order to identify the regulated modules and potential association between significant modules (FDR < 0.0**5**)  Additional file 5: Table S1: MSEA top pathways. Table S2: Scores of pathways after applying 12 topological algorithms. Table S3: Detailed information of key drivers in wKDA network. Table S4: The details of hub genes. Table S5: The details of TFs. Table S6: Detailed results of drug repositioning results
Genes (28): PPARG, AGGF1, CFL1, IRS1, PRC1, BCAR1, SCAI, KAT5, EIF1AD, SNX32, FIBP, FGFBP3, PPP2R5D, TSGA10IP, FBXW7, TCF7L2, OVOL1, CENPU, VEGFA, FOSL1, CTSW, EFEMP2, APOE, ARAP1, CASP3, BANF1, DRAP1, LDHB

Column: 12967_2022_3826_MOESM5_ESM.xlsx-Table_S3-Unnamed_1
Genes (24): COL3A1, COL5A1, PBK, MFAP1, IRF7, HLA-DQA1, RAC2, HLA-DMB, HLA-DRB1, PSMB8, COL1A2, ITGAL, FYB1, UGT1A6, CD74, COL1A1, HLA-DQB1, DUSP7, NCAM1, IFIT1, LCP2, PSMB9, LOXL1, COL4A1

Column: 12967_2022_3826_MOESM5_ESM.xlsx-Table_S4-The_details_of_hub_genes
Genes (10): PSMB9, COL4A1, CD74, COL3A1, HLA-DQA1, COL5A1, HLA-DQB1, COL1A1, HLA-DRB1, IRF7

Column: 12967_2022_3826_MOESM5_ESM.xlsx-Table_S5-The_details_of_TFs
Genes (8): NFKB1, ILF3, RELA, RFXAP, STAT1, CIITA, RFX5, RFXANK

Column: 12967_2022_Article_3826.nxml--Unnamed_0
Caption: obtained with Autodock Vina v.1.2.2 and binding energy for each interaction was generated. (The **3**)  Molecular docking results of sunitinibHLA-DQB1COL3A1PSMB9COL1A1IRF7COL4A1
Genes (11): HLA-DQA1, CD74, HLA-DQB1, COL3A1, PSMB9, COL4A1, IRF7, COL5A1, COL1A1, GAPDH, HLA-DRB1

Column: 12967_2022_Article_3826.nxml--Gene_name
Caption: obtained with Autodock Vina v.1.2.2 and binding energy for each interaction was generated. (The **3**)  Molecular docking results of sunitinibHLA-DQB1COL3A1PSMB9COL1A1IRF7COL4A1
Genes (6): COL1A1, PSMB9, COL3A1, IRF7, COL4A1, HLA-DQB1
